Paper: PMC6584731
Source: Rummagene, which extracts columns of genes from supplementary tables. Genes are given as human symbols even where the study used another organism, and not in the table's order.

Column: 41598_2019_Article_45165.nxml--Gene_Symbol
Caption: in both breast and ovarian cancers by running a single-gene, genome-wide prognostic analysis on 22,4**1**  Genes present in the MetaGx gene signatureACKR3ACTN4ARHGAP21C12orf49CACNB3CAMK1DCAMSAP3CBFBCDC37L1CDK19CLDN4CMBLCOP1CRABP2CSE1LDARS2DDB2DPP4EGFRFAM189A2GSTZ1IMPDH1IRF3KATNAL1KIF11LATS2LOXL2MOCS1MREGMSCMYADMMYLK3NAE1NID2OPRM1PLAUPPEF1PWP1RALYRARRES3REX1BDSERPINB2SIPA1L2STK3TERF2TEX261TGFBITNFRSF18TPD52L2UTP6ZFAND2AZNF204PZSCAN32
Genes (52): ACKR3, ACTN4, ARHGAP21, CACNB3, CAMK1D, CAMSAP3, CBFB, CDC37L1, CDK19, CLDN4, CMBL, COP1, CRABP2, CSE1L, DARS2, DDB2, DPP4, EGFR, ENTREP1, GSTZ1, IMPDH1, IRF3, KATNAL1, KIF11, LATS2, LOXL2, MOCS1, MREG, MSC, MYADM, MYLK3, NAE1, NID2, OPRM1, PLAAT4, PLAU, PPEF1, PWP1, RALY, REX1BD, SERPINB2, SIPA1L2, SPRING1, STK3, TERF2, TEX261, TGFBI, TNFRSF18, TPD52L2, UTP6, ZFAND2A, ZSCAN32
